Source: Rummagene, which extracts columns of genes from supplementary tables. Genes are given as human symbols even where the study used another organism, and not in the table's order.

Genes (38): LDHA PTPRC TNFSF18 FGL1 IL12B IL23A LDHB LAMA3 B2M PDCD1LG2 ICOSLG JAK2 CD80 HAVCR2 CD40LG CD28 ICOS PDCD1 IFNG LGALS9 LDHC CTLA4 PVR CD86 CD8A TNFRSF4 LAG3 VTCN1 CD40 IL12A TNFRSF18 SIGLEC15 TNFSF4 TNFRSF9 TNFSF9 YTHDF1 CD274 JAK1
Column: 12920_2023_1511_MOESM1_ESM.xlsx-supplementary_file_1-The_gene_list_of_38_common_checkpoint_regulators_retrieved_from_literature
Caption: resistance, the expression levels of 38 common checkpoint regulators retrieved from literature (Additional file **1**)  Additional file 1. The gene list of 38 common checkpoint regulators retrieved from literature

Paper: PMC10161630
